Gene lists read by software from the paper's tables and supplementary files (Rummagene). Names were converted to human gene symbols, whatever the organism studied; row order is not kept.

Genes (471): SPANXN1, CUX1, ZSCAN20, RORA, SLC27A6, DLX5, SFRP1, SERTM1, TRIQK, WNT16, GLIS3, DCHS2, TRHR, ACSBG2, LMX1A, IRX5, RC3H2, ZIC5, NRG1, ARL13B, SPAG17, MYOZ2, SOX9, DPH1, CRB1, EMC2, GLI3, DHX35, TCF7L2, CEP112, DCAF4L2, LRMDA, LRRIQ1, TPM1, DENND1B, DCHS1, MBTPS1, ZNF618, SLCO2A1, TNFSF12, PITX2, SETBP1, XRCC4, TMEM182, EPHA7, ANKFN1, TFRC, ELN, TP63, NIPAL2, PKHD1, ADGRA3, ETS1, DNMT3B, ARID1B, TMEM163, LEF1, ADAMTSL3, FBN2, MSH4, RIN2, CNBD1, TMEM244, PRKN, SIX1, MTURN, ACVR2A, PRDM5, FBLN7, CAPZB, CPZ, ZEB2, STX18, SEM1, SMG6, CREB5, FAM47B, GMDS, PLEKHA7, DICER1, DACT1, CGA, SHISA3, FGFR2, RUVBL1, MCC, MTFR2, EFNB3, FGF2, HAND2, ID2, VGLL3, DVL3, TBX18, ALX4, DAAM2, PCCA, FOXL1, PABPC1, TRPS1, DKK1, NRG3, COL18A1, PJA1, CDIN1, FAT4, ZC3H15, CANT1, RASSF9, ADAM12, CCDC68, ARMC8, ARHGEF4, BMP2, HGF, SLC24A5, GREM1, SCHIP1, DLC1, TOX, PRDM1, CLYBL, ITGA11, MEIS2, A2ML1, IRX3, EPHB3, EN1, LNPK, TWIST1, NOG, SEC13, SMIM23, LEKR1, CD96, PTHLH, RNF144B, L3MBTL4, WARS2, TRIM42, HDAC8, EYA4, SALL1, RAD21, SUPT3H, MOGAT1, TCTN3, LHFPL3, RYR2, FHIP1B, SH3RF3, EMCN, NAV3, NREP, MKX, MAFB, PRSS23, BCAS3, ZNF718, EEFSEC, THADA, VEGFC, RAB12, SNTB1, FEZF1, ITGA8, DPYSL2, EFNB2, EIF4G3, GABRB3, PDE8A, EMX2, TASP1, TSHZ1, SLC6A15, LYPLAL1, MVB12B, SIX3, UBASH3B, COL17A1, CACNA2D3, LCORL, VPS13B, KIF6, MATN1, RSPO3, SNX6, CDKN1C, SHOX2, PXDNL, MSX2, KCNS3, COL23A1, HPSE2, ROBO1, GLRA1, FGF10, PALLD, INTU, COL8A1, MCTP1, FTO, NOC3L, NT5C1B, IRX4, KMT2B, COBL, KCNJ16, OSR1, TBCE, IGSF11, ALX1, TFPI, SATB2, SCARA5, ZNF664-RFLNA, THRB, TCF4, BMP5, FZD4, CTSS, GATA2, COL11A2, CA8, EDARADD, GSTM2, TYW1, FAR2, CXCL14, PAX3, LHX6, BMP7, CDK2AP1, FOXP1, RAP1A, ADAMTS1, ZNF217, LMX1B, DIS3L2, TLN2, TBX4, EYA2, COLEC10, FOXE1, AXIN2, USP17L8, FGF8, MACF1, TBX3, PRRX1, ZFHX3, FABP6, AVP, FBXO8, FOXF1, SHBG, RUNX2, TWIST2, RGPD3, PTCH1, USP40, ARHGAP24, PRDM16, PAX1, WNT9B, ZFHX4, SFRP2, FSTL4, ROR2, TRPC6, RCAN2, FARSB, SOX6, PRKCH, FADS2, TLE3, CPED1, IGSF3, PTH2R, LSP1, CDH11, KBTBD8, NLGN4X, SP140, ELP1, WDR27, CASZ1, SCRG1, QTMAN, NFIB, FGF18, PNO1, SUPV3L1, HDAC9, DMRT2, FOXA2, NRSN1, DLX6, ARHGAP15, CFAP221, KRT33B, TENM3, IRS2, RSPO2, BMPER, TBP, KCTD15, ADAM15, ASIC2, PTTG1IP, PDE7B, ZNF585A, CSMD1, RUNX1, PKIA, NHSL1, FBLN1, FAM133A, EDA, ARHGEF19, BBS9, IGFBP3, SLC28A3, MSRA, PCDH15, KCNJ2, INSIG2, LHX8, MKKS, FGFRL1, DLEU7, C1orf87, ADGRL2, GDF10, BCL11B, RAD51B, ABLIM1, FBN1, PCDH7, DDHD1, TMCO5A, INO80, SNAI2, CMSS1, AUTS2, RFPL4B, FOXL2, PAX9, CADPS2, ZNF214, MRPS22, THSD4, STAG2, RNF150, LRP1B, PKDCC, PPP1R3B, PEPD, HAS2, MSRB3, ITM2A, POP1, WIF1, EPHB2, ANKEF1, PLPP3, FBLIM1, LTBP1, EPHA3, TGFBR2, SLC44A5, HOXD1, LRRTM4, SPRY2, FOXA1, EFEMP1, TBX15, HAO1, VAX1, MSX1, DAP, HECTD4, PXDN, SRGAP3, HMGA2, MARK1, ALB, SIX4, ZIC3, AHI1, RPGRIP1L, SOX21, MYLK4, RSRC1, ASPM, IL16, ARHGEF11, PRAG1, DYSF, MAGEF1, MEIS1, FREM1, EDAR, BNC2, GLIS1, CYP26B1, PAX7, TFAP2B, CSNK2A1, GATA4, LRIG3, ZNF536, HNRNPR, FANCC, RYK, MYMK, BMP4, FOXC2, BPGM, KAT6B, CALD1, ETAA1, SEMA3A, TMTC2, FZD10, HOXA2, RPE65, HAND1, CDC42, BARX1, HOXD9, CMTM2, AJUBA, IL1RAPL1, GSC, ABCC4, SORCS2, WWTR1, GSTA4, GRM4, NCAPH, ARHGEF28, C13orf42, EYA1, SPRED2, ASB7, BEND2, NDNF, KIF26B, CCDC91, ZHX2, DLEC1, BCL11A, MTA3, SIX2, CYP24A1, ATP8B4, MLLT3, ZFP41, ADGRL3, HPGD, KCNQ1, HSPB1, COL28A1, NFIA, ASTN2, MTX2, CALCRL, ARID5B, PLS3, HCN1
Column: 41467_2025_61761_MOESM3_ESM.xlsx-SD1-Supplementary_Data_1_Previously_reported_face-associated_SNPs_from_440_genetic_loci

Genes (213): SCAF4, VPS13B, RNF175, PAX1, EFNB2, THSD4, SIX2, TFAP2B, HMGXB4, PKDCC, MZT1, EPC1, ERG, DYSF, SEMA3E, RPL37A, LRATD2, CALCRL, ZFHX4, GLI3, SMTN, COL11A1, PRDM16, EYA4, SLC12A8, ROR2, MNAT1, EFEMP1, CCDC91, RSPO3, DNMT3B, TNS3, EBF1, RUNX2, IRS2, RPGRIP1L, FITM2, NT5C2, BCAS3, PALLD, KIF6, EMX2, ALPK3, VEPH1, ADAMTSL3, FABP2, RPS23, NFIA, SNTB1, PAX7, EYA2, A1CF, FOXP1, THADA, RDH14, DVL2, SS18, SLC6A15, RAD51B, SLC4A3, LRRIQ1, NAV3, MLLT10, ANKFN1, ALX1, CEP162, TNFSF12, RSRC1, PTCH1, MACIR, EEFSEC, TBX3, CNTN2, FGF10, MTHFSD, MSX1, MSX2, FGF9, TRANK1, KIF1B, PRDM11, TBX15, RPUSD4, CD53, NXN, DRAM1, CCDC34, POU3F3, HAO1, TCF4, PRRX1, SPRY2, SIRAL2, TMEM74, BCL11B, MSRB3, SIPA1L3, RAB11FIP2, FBXL7, ITGAV, SLC27A6, KCNJ2, ITGA11, TMTC1, DLX2, CRB1, RCAN2, NUBPL, GMDS, RYK, SOX9, ZNF746, HECW2, EIF2B5, KCTD15, CENPW, HMGA2, SPAG17, CYP26A1, DCHS2, SUPT3H, SLC44A5, GSDMC, PUS7, CMSS1, FOXA2, PAX3, SLC25A21, CD96, IRX3, SLC30A10, DPYSL2, RUNX1, TFAP4, CPED1, ABCC4, FOXL1, PLXND1, MKX, SEM1, ACTL7B, SATB2, OSR1, MUSK, TGFBR3, ADAM15, VGLL3, PEX2, RNF185, ROR1, BNC2, PHF2, SFRP2, ALX4, TIPARP, CACNA2D3, SNX24, C17orf67, MN1, PLAAT1, FARSB, FGFR2, HDAC9, MAP2K6, DHX35, PMP22, RPE65, EN1, RFT1, BCL11A, STX18, DDHD1, TMEM167A, INSIG2, MVK, PITX2, LCA5, AMPD3, JUN, GLIS1, DLC1, ADAMTS6, FBN2, ZEB2, CDKN3, CIC, VRK1, WARS2, SMIM23, CDIN1, FAT4, EFNA5, ROBO2, NIPAL2, ADAMTSL1, CD164, MTX2, GLIS3, SPRY1, LDLRAD3, SBNO1, AVL9, SMG6, VEZT, DPH6, ANAPC1, INTU, CEP112, PDE7B, MAF, TRMO, TENT5A, EPHA3
Column: 41467_2025_61761_MOESM3_ESM.xlsx-SD4-Unnamed_22

Genes (194): KCNJ16, TGFB2, CALCRL, RSRC1, GLI3, NIPAL2, EIF2B5, SEMA3E, FILIP1L, TBX15, PATZ1, EYA2, NAV3, RYK, ADAMTSL3, RBBP5, RAP1A, KCTD15, TMTC1, PALLD, CDK2AP1, HS3ST3A1, TENT5A, TMTC2, ZFP36L2, SIX2, SPAG17, EBF1, SLC25A21, SOX9, AMPD3, LDLRAD3, PAFAH1B3, RSPO3, LHX8, HOXD9, FARSB, EPHA3, MTX2, KCNJ2, SRR, MLLT10, HMGA2, PPIP5K2, EMC2, ERG, IRX5, ROR1, ROBO2, KIF6, ADAM15, SIPA1L3, CNTLN, KCTD10, SPRY2, ANAPC1, SNX24, IRX3, ZFHX4, MORC2, IGFBP2, POU3F3, RDH14, BNC2, VGLL3, PLAAT1, MSX1, SIRAL2, SLC2A4, SFRP2, SH3BGRL2, COL11A1, ADAMTS6, ITGAV, CACNA2D3, PTCH1, QTMAN, PATJ, STX18, PAX3, RUNX1, CENPW, PKDCC, RUNX2, MYC, MUSK, PUS7, SFMBT1, TMEM100, PHF1, HOXD8, PAX1, FOXP1, CNNM2, BCL11B, CEP112, ABCC4, FOXE1, SIX4, GLIS1, ALX4, CCDC91, TGFBR3, MTBP, LEMD3, BNIP3L, HECW2, EFNB2, MAFB, ZNF521, SUPT3H, FAT4, EMX2, PRRX1, KLF4, RSPO2, EYA4, EFNA5, DENND1B, GLIS3, RPE65, LGR4, FITM2, ITGA11, THSD4, MTHFSD, TBX3, MSRB3, BMP4, PKIA, SCAF4, BCAS3, VPS13B, FGFR2, DNMT3B, SLC12A8, DLX6, HAS2, OXSR1, RNF175, TFAP2B, CD96, VCAN, PAX7, ROR2, EN1, PRDM16, DYNLL1, TOM1, HDAC9, ALX1, PLXND1, DYSF, ANKFN1, SLC23A3, LRRFIP2, TFAP4, OSBPL8, TCF4, GLOD4, SLC27A6, MTFR2, MTNAP1, DRAM1, CD164, RPGRIP1L, MKX, TXNL1, FBXL7, SPRY1, CDON, CPED1, MAGEF1, VEZT, EEFSEC, SOX21, PRDM11, RAD51B, SATB2, KIF1B, WDR73, FOXC2, USP53, ZNF746, SHBG, TIPARP, EPC1, FKBP9, FBN2, A1CF, RCAN2, ADAMTSL1, EFEMP1, SHTN1
Column: 41467_2025_61761_MOESM3_ESM.xlsx-SD4-Unnamed_23

Genes (131): USP53, CEP162, RUNX1, EN1, CDON, SATB2, PAX1, RSPO3, PHIP, SYCP3, JUN, PRRX1, A1CF, GLI3, RAB11FIP2, CYP26A1, SIX2, CDIN1, PAX3, TIPARP, VRK1, POU3F3, VEPH1, SOX21, TNS3, ALX1, DPH6, ALX4, EFNA5, HAO1, BNC2, IRX3, NUBPL, SMIM23, FKBP9, TFAP2B, EYA2, TMEM167A, PITX2, IGFBP2, SFRP2, LRATD2, EBF1, THSD4, TENT5A, PAX7, PTHLH, RSPO2, FAT4, IRS2, NIPAL2, MYC, FGFR2, RHPN2, HDAC9, EFNB2, MLLT10, HAS2, KCNJ2, RYK, TBX15, BCL11B, GLIS1, DLX2, CALCRL, WBP1L, TMEM100, PRDM11, EPHA3, RDH14, CRB1, SLC25A21, SPRY1, RUNX2, NAV3, FGF10, LEMD3, VCAN, GMDS, FBXL7, PEX2, ROR1, SCAF4, ROR2, DAAM2, SEMA3E, MN1, KLF4, FOXP1, MSX2, ROBO2, CTR9, HECW2, FJX1, SLC27A6, NXN, SPRY2, ERG, FITM2, TBX3, ADAMTS6, SLC23A3, TMTC1, MACIR, ABCC4, CD96, PRDM16, CCDC91, SUPT3H, FGF9, MAF, ANKFN1, RCAN2, HMGA2, SMTN, CACNA2D3, CHMP2B, PKDCC, MZT1, STX18, ADAMTSL1, LHX8, SFMBT1, FOXL1, PLAAT1, SOX9, TMTC2, BCL11A, CEP112, COL11A1, ZEB2
Column: 41467_2025_61761_MOESM3_ESM.xlsx-SD4-Unnamed_24

Genes (532): SIX4, BCL11B, DRAM2, SFRP2, MTX2, KLF4, FOXE1, ITGAV, DLGAP5, SPCS1, SLC30A10, DDX55, OGFOD2, AS3MT, KIF1B, FGD6, ACAP1, USP53, GLT8D1, WIF1, COX10, IFT38, PRDM6, EBF1, MTHFSD, SPAG1, PLXND1, ATP1B2, TBX2, SH3BGRL2, SKIDA1, NKX2-2, PHIP, LOX, SLC25A33, SLC44A5, SELENOM, CPED1, MLF1, XRN2, FAM216A, MACIR, EVC2, SLC25A21, RSPO3, SOX21, TRMO, VEZT, MSRB3, COL14A1, MRM3, ROBO2, DLX6, RHPN2, ABCB9, EMX2, EFNA5, ITGB3BP, MTFR2, CHMP2B, EFEMP1, CCDC91, SLC52A1, TNFSF13, DCAF5, DENND1B, RGPD8, DFFA, MLLT10, PUM3, HOXD9, RPL37A, WNT16, SGPP2, COMMD3, SIX1, RCAN2, SEC61A1, ZFP36L2, CD68, CCDC62, MOGAT1, EZH2, PTHLH, ADCY9, VGLL3, PAFAH1B3, NAV3, GLIS3, CIC, GLIS2, RUNX2, SPAG17, CORO7, PEX7, SMG6, SCAF4, IGFBP2, GCSAM, MPHOSPH9, SMTN, SYT13, TENT5A, SHBG, PPWD1, MICAL1, SH3RF1, RPGRIP1L, COMMD7, SESN1, ATG10, SMARCAL1, PKDCC, ADAM15, CCDC150, SBNO1, PEX2, SYCP3, THBS3, DYNC2LI1, DAAM2, SFMBT1, KCNJ2, PATJ, RNF180, FILIP1L, GDAP1L1, RSPO2, QTMAN, FITM2, HAS2, THADA, HECW2, CD96, NFASC, INPP5J, ERG, STK3, TRANK1, TMEM74, EPM2AIP1, EVC, EFNB3, FBLN1, KIF6, VNN1, SRR, HNF4G, EMC2, COL11A1, BNIP3L, KNTC1, HMGN3, HMGXB4, LIAT1, LHX8, TP53, MROH9, RSRC1, SPRY2, ZSCAN2, EIF3E, POU2F2, CTR9, DPYSL2, TNFSF12, CNTLN, STIMATE, SEMA3E, DDX60L, CYP26B1, ZSCAN32, OXSR1, ITGB1, KCTD15, MYC, MNAT1, TFAP4, DRAM1, ARLN, DLX5, KCTD9, KCNAB3, HAO2, TFPI, HSPA4L, C7orf25, SPRY1, MKX, POU3F3, ITGA11, ZNF521, GNG12, RBL2, SNX24, ZNF783, HCN3, CHST8, C2orf66, EFCAB8, SGSM2, SLC2A4, DNAJA3, ATP13A5, PYGO2, TLCD3A, SMC1B, STARD6, TBC1D23, ANAPC1, TGFB2, RNF185, FGFR2, MTRFR, PGD, SLX4, RNF175, TSR1, EFNA4, BNC2, ZBTB4, CNNM2, DPF1, SFI1, OSBPL8, ODAD2, NCOA2, PRR19, SOX9, BCAS3, DYNLL1, CCDC7, DYSF, PAX1, HIP1R, TOM1, OSER1, ECHDC2, HDAC9, HINT3, ANKFN1, LIMK2, NUAK2, MAPRE1, PTPRZ1, HEG1, ELP5, TSPAN19, NR2C1, VCAN, EFNB2, ZNF638, UNG, FIG4, SNCAIP, ALX4, EYA2, CENPS-CORT, RFX3, FARSB, RUVBL1, LARGE1, PRDM16, WDR73, UBE2Q1, TMEM100, TCF21, CENPW, SNX2, DLG4, HOXD1, EIF2B5, TMTC1, FBN2, PALLD, LPAR1, NT5C2, RYK, CHRNB1, ADAMTS6, ALX1, EIF5A, THSD4, ACACB, SEC11A, RASSF9, LDLRAD3, HMGA2, CACNA2D3, ZBTB24, KCTD10, HOXD11, C16orf95, ARL6IP4, PDE7B, RAB11FIP2, TFAP2B, MAGEF1, KCNJ16, C8orf48, ENPP5, ROR1, SRL, PLAAT1, CALCRL, TMED2, MTNAP1, PUS7, ZFP36L1, EPHB3, PATZ1, BDNF, PLA2G3, SLCO2A1, IRAG1, TCF4, SLC35G6, FTCDNL1, PTCH1, HOXD8, NIPAL2, CCDC34, SIRAL2, CHCHD5, LYPLAL1, ADAMTSL1, PRRX1, SLC12A8, DRG1, CDCA2, SENP3, RINT1, HOXD12, DCST1, SLC38A6, GSK3A, A1CF, EFCAB12, COL8A1, CD164, DNASE1, GIN1, GOLGA4, RAP1A, NISCH, NMB, SIX2, TRAPPC1, TIMM22, MMAB, CMSS1, DSTYK, MLH1, WBP1L, IRX5, ISOC1, RPL5, SLC50A1, TBX4, DVL2, TMEM145, TIPARP, EEFSEC, MSX1, SSR3, PAX7, SOX15, NTS, USP44, EIF4ENIF1, TRMT11, UPK3A, MORC2, RAD51B, ACSL3, CLK2, NLRC3, LRRFIP2, TMEM81, MTFP1, ADAMTSL3, STYX, MYO1H, RDH14, FOXC2, TMTC2, GLIS1, TMEM128, TGFBR3, UBE3B, RYR1, LZIC, LGR4, RIBC2, ZNF746, ZFHX4, TRMT5, SLC27A6, STX18, RBBP5, RILPL1, TLR2, NT5C3A, PPIL6, FOXO3, E2F7, C1orf53, PNPT1, TUG1, PCTP, PNMA2, DENR, CDKN3, MEGF8, SLC38A2, MUSK, EFCAB10, HOXD3, EFNA1, CENPS, PIK3IP1, LEMD3, ALPK3, FABP2, FANCC, CNTN2, CEP120, KMT5A, HIC1, DPH1, GLOD4, PGM1, TNFSF12-TNFSF13, XPA, MAFB, NSG1, CLDN7, RSRC2, C2orf69, RPS23, CDC7, EPHA3, ANKRD50, PPIC, ACADVL, WLS, LRRIQ1, TARDBP, MVK, MTBP, STIMATE-MUSTN1, EML4, SATB2, WARS2, SLC23A3, PKNOX2, HS3ST3A1, DNMT3B, SFXN2, CACUL1, TBX3, PAX3, WDR7, ERCC6L2, GATA2, HNRNPA3, RNPC3, SMPD2, CDON, ZNF592, RTN4, UBE2U, PHF1, GEMIN4, CTDNEP1, CRB1, SHTN1, CDK2AP1, ERF, FBXL7, FKBP9, FGG, EYA4, PPIP5K2, CLIP1, TMCC2, ROR2, CEP112, GLI3, SLC12A2, FOXN4, TBX15, FOXP1, MIPOL1, RPS19, CEP57L1, TMCC1, FXR2, HS3ST3B1, NDUFA12, FEM1B, PRDM11, ABCC4, PITPNM2, METAP2, PKIA, RILPL2, AVL9, AMPD3, EPC1, STMN4, SEM1, SIPA1L3, RPE65, FJX1, IRX3, BARX1, STT3A, SHOX2, FAT4, CORO7-PAM16, EN1, AK9, VASN, VPS13B, WRAP53, TXNL1, SUPT3H, RUNX1, FOXL1, BMP4, FAM171B
Column: 41467_2025_61761_MOESM3_ESM.xlsx-SD7-Unnamed_4

Genes (152): KCNJ2, FOXC2, VCAN, MAP2K6, RUNX2, RSPO2, ERG, OSR1, TMEM100, ANKFN1, CACNA2D3, MZT1, CALCRL, SUPT3H, SOX9, FJX1, PAX1, MSX2, SLC23A3, PKIA, BCL11B, LHX8, PRDM11, EFNB2, RUNX1, EML4, MYC, IRS2, INSIG2, HDAC9, TENT5A, VEPH1, CYP26A1, BMP4, VNN1, ZEB2, PTHLH, SOX21, EBF1, PRDM16, DPH6, GLI3, COL11A1, SYCP3, TMTC1, CEP162, SPRY2, PRRX1, SLC25A21, ALX1, MN1, ABCC4, USP53, TBX15, POU3F3, MTBP, FBXL7, TCF21, ALX4, HOXD8, LEMD3, IGFBP2, PAX7, TNS3, FAT4, THSD4, SATB2, GLIS1, EYA4, PAX3, EPHA3, CDIN1, WBP1L, CRB1, ADAMTSL1, EYA2, DDHD1, TIPARP, TFAP2B, DLX2, CTR9, CCDC91, IRX5, HOXD1, MAF, HAS2, FOXA2, RHPN2, FKBP9, ITGAV, WARS2, INTU, TBX3, HMGA2, EFNA5, A1CF, SPRY1, STX18, NUBPL, SLC27A6, FGF9, CEP112, HAO1, ROBO2, NAV3, PEX2, FGF10, TMTC2, IRX3, PHIP, PLAAT1, PKDCC, RSPO3, CDON, RAB11FIP2, RDH14, PITX2, SMIM23, SGPP2, SCAF4, LRATD2, JUN, FGFR2, DAAM2, VRK1, NIPAL2, SIX2, HECW2, RYK, KLF4, CD96, ROR1, TMEM167A, NXN, ADAMTS6, FITM2, BCL11A, MLLT10, RCAN2, ROR2, MACIR, FOXP1, SMTN, TLR2, SFRP2, FOXL1, GMDS, SFMBT1, EN1, CHMP2B, BNC2, SEMA3E
Column: 41467_2025_61761_MOESM3_ESM.xlsx-SD12-Supplementary_Data_12_Face-PVE_and_regional-PVE_of_face_candidate_gene_sets

Paper: PMC12267858
